Paper: PMC12694020
Gene lists read by software from the paper's tables and supplementary files (Rummagene). Names were converted to human gene symbols, whatever the organism studied; row order is not kept.

Column: nutrients-17-03683.nxml-Table_2-Protein
Genes (5): CXCL8, IFNG, IL6, STAT3, TNF
